Paper: PMC9252849
Gene lists read by software from the paper's tables and supplementary files (Rummagene). Names were converted to human gene symbols, whatever the organism studied; row order is not kept.

Column: fnagi-14-890046.nxml--Unnamed_0; fnagi-14-890046.nxml--Unnamed_1
Caption: The core target information collected by Uniprot is shown in **Table 4**  The information of six core targets in UniprotIL1BMAPK8MMP2RELASTAT3TGFB1
Genes (6): IL1B MAPK8 MMP2 RELA STAT3 TGFB1
